Source: Rummagene, which extracts columns of genes from supplementary tables. Genes are given as human symbols even where the study used another organism, and not in the table's order.

Genes (73): UBASH3B LDLR MSL2 GALNT2 LIPC ABCA1 CYP26A1 CAPN3 STARD3 PINX1 LRP4 ARL15 LRP1 LDLRAP1 COBLL1 CMIP HNF4A KLHL8 LIPG MYLIP APOA1 CTF1 PPP1R3B FRMD5 IRF2BP2 MVK TRIB1 HMGCR APOE HNF1A PCSK9 BRAP MAFB CYP7A1 NYNRIN ZNF648 SLC39A8 ST3GAL4 CILP2 LPL TRPS1 SBNO1 HFE LPA NAT2 LCAT PLA2G6 IRS1 APOB PDE3A TTC39B TOP1 PABPC4 UBE2L3 GPAM GCKR DNAH11 ILRUN CITED2 ZNF664 MLXIPL HPR PGS1 AMPD3 ANGPTL4 ABO MAP3K1 LACTB SORT1 TIMD4 MC4R FRK CETP
Column: 12263_2016_536_MOESM1_ESM.docx-0-Locus

Paper: PMC4968442
